Source: Rummagene, which extracts columns of genes from supplementary tables. Genes are given as human symbols even where the study used another organism, and not in the table's order.

Genes (22): B2M, B3GAT1, CCR7, CD27, CD274, CD4, CTLA4, CXCL12, CXCR4, CXCR6, ENTPD1, FOXP3, GATA3, GZMB, HAVCR2, HNF1A, ICOS, ITGAE, LAG3, PECAM1, PTPRC, TNFRSF18
Column: 41467_2024_48870_MOESM1_ESM.pdf-30-Unnamed_0

Genes (21): CA9, CD14, CD163, CD274, CD38, CD4, CD68, CEACAM8, GZMB, HAVCR2, IDO1, ITGAE, KIR2DL3, LAG3, MPO, MRC1, NCAM1, NT5E, PECAM1, PTPRC, VSIR
Column: 41467_2024_48870_MOESM1_ESM.pdf-31-Unnamed_0

Paper: PMC11180132
